Paper: PMC6624178
Source: Rummagene, which extracts columns of genes from supplementary tables. Genes are given as human symbols even where the study used another organism, and not in the table's order.

Column: 12920_2019_Article_512.nxml--Gene_symbol
Caption: a good performance in the performance evaluation, was applied to all the data. The **3**  The top 30 genes with the highest scores obtained from the TCGA datasetERBB2STARD3PGAP3FOXC1CDKN2AORMDL3GSDMBB3GNT5PSMD3HAPLN3CDCA7PSAT1C17orf37GABRPTMSB15BMED1CDCA2FAM171A1CCNE1CDK12DSC2STACPADI2RCOR2IGF2BP2CDH3ZNF695CLCN4MEX3ACBS
Genes (30): PGAP3, GSDMB, CDCA2, PADI2, FOXC1, TMSB15B, CDCA7, MIEN1, ORMDL3, RCOR2, PSMD3, CLCN4, CDKN2A, MEX3A, CDK12, B3GNT5, DSC2, MED1, HAPLN3, CBS, PSAT1, IGF2BP2, GABRP, ERBB2, STAC, CCNE1, FAM171A1, ZNF695, STARD3, CDH3
